Paper: PMC13371669
Source: Rummagene, which extracts columns of genes from supplementary tables. Genes are given as human symbols even where the study used another organism, and not in the table's order.

Column: can-26-0531_supplementary_table_s1_suppst1.xlsx-Supplementary_Table_S1-Unnamed_1
Genes (60): ADH7 AHNAK ALCAM ALOX15 ANXA1 ANXA2 ANXA3 AQP5 C19orf33 C6orf15 CALML3 CAPG CAV1 CD44 CES1 CLDN3 CLIC3 CWH43 ECM1 ESD FFAR4 FOXQ1 GABRP GPRC5A KCTD14 KRT13 KRT15 KRT19 KRT4 KRT7 LGALS3 LMO7 LTF LY6G6C MAL MALL MFGE8 MUC4 PDLIM1 PDLIM2 PDZK1IP1 PLLP PMM1 PMP22 POLR2J3 PORCN PTGR1 PTGS2 S100A14 S100A6 S100G SERPINB2 SOCS2 ST3GAL4 TACSTD2 TSPO TTC36 UPK1B UPK3BL1 UPK3BL2

Column: can-26-0531_supplementary_table_s2_suppst2.xlsx-Supplementary_Table_S2-Unnamed_6
Genes (62): ABI3BP ADH7 AQP3 BCAM CDC42EP3 COTL1 CRLF1 DAPL1 DCN DUSP1 EIF3F EMP1 EPAS1 F3 FAM107B FXYD3 GSN GSTM1 HES1 HPGD HSPA1A HSPA1B HSPB1 ICAM1 ID1 ID2 IER2 IGFBP7 JUNB KRT15 KRT17 KRT19 KRT5 OAT PCOLCE PERP PHLDA3 PRDX6 PTN RPL13 RPL14 RPL4 RPL8 RPS18 RPS2 RPS3 RPS4X RPS5 RPS8 S100A14 S100A16 SAT1 SDC1 SFN SGK1 SH3BGRL3 SORD TACSTD2 TMEM176A TMEM176B UPK1B ZNF296

Column: can-26-0531_supplementary_table_s4_suppst4.xlsx-Supplementary_Table_S4-Unnamed_1
Genes (169): ABL2 ACER3 ACTG1 ACTN4 ADAMTS1 ADRB2 AEBP2 AHNAK AHNAK2 AHR ALCAM ANXA1 ANXA2 ANXA8 ANXA8L1 AQP3 ARID5B ARPC2 ATP2B1 BAIAP2L2 BARX2 BMP6 CAPG CAST CAV1 CAV2 CAVIN1 CCDC3 CCND2 CD109 CD44 CDC42EP3 CDH13 CDKN1A CLASP2 CLDN4 CLIP4 COL17A1 CRIP1 CRIP2 DAPL1 DNAJB1 DPYD DSC2 DSG3 DSP DST DUSP6 EDN1 EMP1 EPPK1 ESYT2 ETS2 EXT1 EZR F5 FAM110C FAT1 FLNB FOXQ1 FXYD3 GCNT2 GOLIM4 GPD2 GTF2H2 HBEGF HSPA1B HSPB1 IFFO2 IGF1R IGFBP3 ITGA6 ITGB1 ITGB4 JUP KCNQ5 KIAA0040 KIF21A KLF4 KLF5 KLF6 KRT13 KRT14 KRT15 KRT17 KRT19 KRT4 KRT5 KRT6A KRT6B KRT6C KRT7 KRT75 LAMC2 LARGE1 LGALS3 LGALS7 LGALS7B LMNA LMO7 LRRFIP1 LRRFIP2 LY6D MAL MAT2A MBOAT1 MCL1 MCU MGST3 MSN MYO1E NRG1 OCLN PABPC1 PBX1 PDK1 PDLIM1 PDLIM5 PERP PHLDA1 PHLDB2 PIEZO1 PITPNC1 PLAUR PLEC PLS3 PORCN PPP1R14B PPP1R1C PPP3CA PROCR PTGS2 PTPN13 PTPRZ1 RAB11FIP1 RBMS1 RND3 ROBO2 RTN4 S100A10 S100A14 S100A4 S100A6 SERPINB5 SERTAD2 SFN SH3D19 SH3PXD2A SH3RF1 STRN3 TACSTD2 TAGLN2 TANC2 TANGO6 TIPARP TJP2 TMSB4X TMTC2 TNFAIP8 TNFRSF12A TPM1 TRIB1 TRIM29 TSPAN5 TSPO UPK3BL1 VSNL1 WNT4 ZZEF1

Column: can-26-0531_supplementary_table_s5_suppst5.xlsx-Supplementary_Table_S5-Unnamed_1
Genes (325): ABLIM1 ACADL ACADM ACER3 ACTB ACTG1 ACTR2 ADAM28 ADGRE5 ADH7 AFDN AHNAK AHNAK2 AHR AKR1B1 AKR1C3 ALAS1 ALCAM ALDH1A1 ALDH3A1 ALOX15 ANXA1 ANXA11 ANXA2 ANXA3 ANXA5 AQP5 AREG ARF1 ARLN ARPC2 ARPC3 ARPC5 ATP10B ATP2B1 ATP6V0C ATP6V0E1 ATRNL1 AVPI1 B4GALT5 BACE2 BAIAP2 BARX2 BLNK BMP6 BSPRY C19orf33 C1orf116 C6orf15 CA5B CALCB CALML3 CAPG CAPN5 CAPNS1 CAPZA2 CAV1 CAV2 CCND2 CD24 CD2AP CD44 CD9 CDA CDC42EP3 CDC42EP5 CEACAM1 CES1 CHP1 CLDN23 CLDN3 CLDN4 CLDN7 CLIC1 CLIC3 CLIC4 CLINT1 CLIP1 CMAS CMPK1 COXFA4 CRADD CRB3 CRIP1 CRIP2 CRYBG2 CSTB CTNNB1 CTSC CTSD CTSH CWH43 CXCL16 CXCL17 CYB5A CYBA CYP2A13 CYP2A6 CYP2A7 CYP2B6 DHRS9 DOCK11 DSC2 DSG3 DSP EBP ECM1 EDN1 EIF4G2 ELF3 EMP1 EMP2 EPCAM EPHA2 ERBB3 ESD EVPL EZR F5 FABP5 FAM3D FBXW10 FBXW10B FFAR4 FGFBP1 FLNB FMO3 FOXQ1 GABRP GALNT3 GALNT7 GCNT1 GCNT2 GLTP GOLM1 GPD2 GPR137B GPRC5A GSTO1 H3-3A HLA-A HMGCR HOPX HSPA1A HSPA1B HSPB1 IER5 IFFO2 IFIT1 IFIT1B IGFBP3 IGFBP5 IKZF2 IL18R1 JUND JUP KCTD12 KCTD14 KIRREL3 KLF12 KLF2 KRT13 KRT15 KRT18 KRT19 KRT23 KRT4 KRT6A KRT6B KRT6C KRT7 KRT8 KRT80 LCOR LDLR LGALS3 LGALS7 LGALS7B LGALSL LMNA LMO7 LRRC26 LRRFIP1 LTF LURAP1L LY6D LY6E LY6G6C LYPD2 LYZ MAL MAL2 MALL MAP1LC3A MAP2K3 MBOAT1 MCU MFGE8 MGST1 MGST3 MICU1 MMP15 MTUS1 MUC1 MUC16 MUC4 MXD1 MYH14 MYL6 MYO5B MYO6 MYOF NEBL NIBAN2 NUDT19 NUPR1 OCLN OSBPL3 OSTF1 OVOL1 PAQR8 PDCD10 PDCD6IP PDE4D PDLIM1 PDLIM2 PDLIM5 PDXK PDZK1IP1 PFN1 PGLYRP1 PHLDA1 PIR PKM PLAC8 PLAUR PLPP2 PLS3 PMM1 PMP22 POR PORCN PPL PPP1R2 PPP2CA PPP3CA PRR13 PSCA PTGR1 PTGS2 PTPN13 PTPRJ PTTG1IP QSOX1 RAB11FIP1 RAB25 RAC1 RBM47 RFK RHOA RHPN2 RNH1 S100A10 S100A11 S100A13 S100A14 S100A16 S100A6 S100G SAMHD1 SAT1 SCEL SELENBP1 SERPINB1 SERPINB2 SERPINB5 SFTPD SH3D19 SH3GLB1 SHISA5 SLC16A11 SLC6A14 SLK SLURP1 SOCS2 SPINT1 SPINT2 SPTSSB SRI ST14 ST3GAL4 STK39 TACSTD2 TAGLN2 TALDO1 TAOK3 TCIM THSD4 TMBIM1 TMC4 TMEM43 TMPRSS11D TMSB4X TNFRSF21 TP53INP2 TPPP3 TRIM16 TSPAN1 TSPAN2 TSPAN5 TSPAN8 TSPO TST TTC36 TXN UNC13B UPK1B UPK3BL1 USP25 USP6NL WDR72 WFDC2 YPEL3 YWHAH ZYX

Column: can-26-0531_supplementary_table_s9_suppst9.xlsx-Supplementary_Table_S9-Unnamed_3
Genes (493): A2ML1 ABI1 ACTB ADAM28 ADAM9 ADGRF1 ADIPOR1 AFDN AGR2 AHNAK AKAP9 ALDH1A3 AMOTL2 ANKRD12 ANKRD22 ANKRD36C ANXA1 ANXA11 ANXA2 ANXA3 APOL1 AQP3 AQP5 AREG ARF1 ARF6 ARHGAP32 ARHGDIB ARLN ARPC3 ASAH1 ASS1 ATOSA ATP1B1 ATP6V0B ATP6V1D ATP6V1G1 ATP8B1 AZGP1 B2M B3GNT3 B4GALT5 BACE2 BCAS1 BCAT1 BCL10 BHLHE40 BICDL2 BIRC3 BLCAP BZW1 C19orf33 C1orf116 C6orf132 CAB39 CALML5 CAMK2N1 CAP1 CAPN1 CAPN2 CAPZA1 CAPZB CARHSP1 CASP4 CAST CCDC186 CCNG2 CD177 CD24 CD46 CD55 CD59 CD74 CD82 CD9 CDKN2B CEACAM1 CEACAM5 CEACAM6 CFLAR CHMP4B CHP1 CITED2 CLCA4 CLDN1 CLDN4 CLDN7 CLEC2B CLIC3 CLINT1 CLIP1 CLTB CMPK1 CMTM6 CNDP2 CNFN CNN3 COXFA4L3 CP CPEB4 CPPED1 CRIP2 CSDE1 CST3 CST6 CSTA CSTB CTNNA1 CTNND1 CTSD CTSS CTTNBP2NL CXCL1 CXCL17 CXCL6 CXCL8 CXXC5 CYB5R1 CYBA CYP4B1 CYSRT1 DAAM1 DAPP1 DAZAP2 DBNL DEFB1 DENND2C DHRS3 DHRS9 DLG1 DNAJB6 DSC2 DSP DUOX2 DUOXA1 DUSP1 DUSP5 DYNLT1 ECM1 EFHD2 EGLN3 EHF EIF4G2 ELF3 ELK3 EMP1 ENPP4 EPHA2 EPHB3 EPHX3 EPS8L1 EPS8L2 ERBB3 ERO1A ERRFI1 ESYT2 ETHE1 EZR F3 FAM107B FAM114A1 FAM3B FAM3C FAM3D FCHO2 FLII FNBP1L FOXC1 FOXP1 FUT2 FUT3 FUT6 GABARAPL2 GABRP GALE GALNT1 GALNT3 GALNT5 GALNT7 GBP2 GBP3 GCNT3 GDF15 GGT6 GIPC1 GLTP GLUL GNB2 GNG12 GNG5 GOLPH3 GPCPD1 GPR87 GPRC5A GPX1 GRB2 GRHL1 GRN H1-0 H2AC6 H2AJ H3-3B HBA1 HBA2 HBB HBP1 HEBP2 HLA-DRA HLA-DRB1 HLA-E HOPX HS3ST1 HSBP1L1 IER5 IL13RA1 IL1B IL1RN IL36G INPP4B IQGAP1 IRAG2 IRF1 ITGB8 ITSN2 JUNB JUP KATNBL1 KLF3 KLF4 KLF5 KLF6 KLK10 KLK11 KLK6 KLK7 KRT13 KRT16 KRT19 KRT23 KRT31 KRT4 KRT6A KRT7 KRT78 KRT80 LAPTM4A LCN2 LDAF1 LEPROT LGALS3 LIPH LITAF LLGL2 LMO7 LNX1 LRG1 LRP10 LRRC8A LRRFIP1 LY6D LYN LYPD2 LYPD3 LYPLA1 MACC1 MAFF MAGI3 MAL MAL2 MAP1LC3B MARK2 MBOAT2 MCL1 MIDN MKNK2 MMP24OS MPZL2 MSLN MT-ATP8 MUC1 MUC15 MUC4 MXD1 MYL12A MYL12B MYO5B MYO6 MYOF NAMPT NBL1 NCCRP1 NDFIP2 NDRG2 NECTIN2 NECTIN4 NET1 NFKBIA NFKBIZ NIBAN2 NOP10 NPEPPS NR4A2 NUDT4 OAS1 OPTN OSBPL3 P4HB PARP9 PDLIM5 PDXDC1 PDXK PDZK1IP1 PEA15 PHACTR4 PHLDA1 PHLDA2 PICALM PIGR PITX1 PKN2 PLAAT4 PLAC8 PLAT PLBD1 PLEKHN1 PLIN3 PLS3 PLSCR1 PPDPF PPL PPP1CB PRDM1 PRDX5 PROM2 PRSS22 PRSS27 PRSS8 PSCA PSEN1 PTP4A2 PTPN13 PTTG1IP QSOX1 RAB10 RAB11A RAB11FIP1 RAB25 RAB27B RAB31 RAB6A RAC1 RAI14 RANBP9 RAP1A RBM47 RDH10 REEP3 RER1 REXO2 RHBDL2 RHCG RHOV RIOK3 RND3 RNF11 RNF141 S100A11 S100A12 S100A14 S100A16 S100A7 S100A8 S100A9 S100P SAA1 SAA2 SACK1A SAMD9 SAMD9L SASH1 SAT1 SCAMP2 SCEL SCP2 SDC1 SDC4 SDCBP SDCBP2 SDR16C5 SEC31A SERINC2 SERPINB1 SERPINB13 SERPINB2 SERPINB3 SERPINB4 SH3BGRL3 SH3GLB1 SH3KBP1 SLC11A2 SLC16A3 SLC44A2 SLC6A14 SLFN5 SLK SLPI SMAGP SMIM14 SMIM22 SMIM5 SNX3 SOD2 SORT1 SOX9 SPINK5 SPINT1 SPRR1A SPRR1B SPRR2A SPRR2D SPRR2E SPRR3 SQOR SRD5A3 ST14 ST6GALNAC1 STAT3 STING1 STS SULT2B1 SYTL2 TACC1 TACSTD2 TAF13 TAX1BP1 TCN1 TFF3 TGFA TIPARP TJP1 TM4SF1 TMBIM1 TMBIM6 TMC5 TMEM154 TMEM40 TMEM45B TMEM50A TMEM59 TMEM79 TMOD3 TMPRSS11D TMPRSS11E TMPRSS2 TMPRSS4 TMSB10 TMSB4X TNIP1 TOB1 TPM4 TPT1 TRIM24 TRIM29 TSPAN1 TSPAN6 TSPO TTC9 UBE2B UBE2D3 UGCG UGP2 UPK1B USO1 USP53 USP6NL VAMP8 VEGFA VPS4B VSIR VWA1 VWA5A WASL WDR1 WDR45B WFDC2 XBP1 YPEL5 ZDHHC13 ZFAND6 ZFP36 ZFP36L2 ZNF185 ZNF750

Column: can-26-0531_supplementary_table_s13_suppst13.xlsx-Supplementary_Table_S13-Unnamed_8
Genes (52): ABO ACKR3 ALDH3B2 AQP3 ART3 ASXL3 ATP13A4 C6orf15 CPLX2 CPNE5 CRNN CYP3A4 CYP3A43 CYP3A5 CYP3A7 DSG1 GCNT3 GJB2 HBA1 HBA2 KLF4 KLF8 KLK11 KLK14 KRT13 KRT14 KRT16 KRT6A KRT6B KRT6C KRT9 LY6G6C LYPD3 MIP MRGPRF MUC5AC NCCRP1 NPPB PGLYRP4 PLA2G4F PROX1 RAB44 SLAMF9 SLC6A20 SLIT1 SLURP1 SMOC2 SPINK5 TGM1 TGM3 TMPRSS11F VSIG8

Column: can-26-0531_supplementary_table_s15_suppst15.xlsx-Supplementary_Table_S15-Unnamed_24
Genes (311): AARS1 ABCC1 ABCC2 ABCC3 ABCC5 ACAA1 ADAM23 ADAM28 ADAM9 ADAMTSL4 AMN APMAP AQP5 AREG ASAH1 ASPH ATP1B3 B4GALT5 BACE1 BACE2 BCAM C3 CA12 CCDC80 CCT4 CD163L1 CD177 CD24 CD320 CD55 CD59 CD68 CD74 CD82 CDC50B CDH13 CDH26 CEACAM1 CEACAM5 CEACAM6 CEACAM7 CES1 CFH CGN CHL1 CHST6 CHST7 CLCA4 CLDN1 CLDN10 CLDN12 CLDN16 CLDN3 CLDN4 CLDN7 CLEC2B CLU CNTN5 CNTNAP2 COL7A1 CP CPM CRB3 CREG1 CRTAP CTSD DKK3 DSC2 DUOX1 DUOX2 DUOXA1 EMP1 EMP3 ENPP4 EPCAM EPHA2 EPHA4 EPHB1 EPHB3 EPHB6 ERBB3 EREG EXTL2 F3 FBN2 FGFR1 FLNA GAA GABRP GALNT1 GALNT5 GAPDH GDF15 GJA1 GJB3 GLA GMPS GOLIM4 GOLM1 GPC1 GPC3 GPI GPNMB GPR157 GPR160 GPR161 GPR87 GPRC5A GPRC5C HEPHL1 HLA-DMA HLA-DPA1 HLA-DQB1 HLA-DRA HLA-DRB1 HSPD1 ICAM1 IFNGR2 IGSF3 IL13RA1 IL1RAP IL20RB IL4R IL6R IL6ST ITGA6 ITGAE ITGB8 ITM2C ITPRIP JAG1 JAG2 KCNE3 LAMA3 LAMB1 LAMB3 LAMC1 LMBRD1 LMBRD2 LPAR1 LPAR6 LRP10 LRP11 LRP12 LRRC8A LTB4R LUM LY6D LYPD2 LYPD3 MDGA1 MEGF8 MEGF9 MET MFSD6 MPZL2 MPZL3 MSLN MUC1 MUC15 MUC16 MUC21 MUC4 MYL6B NAAA NETO2 NIPAL2 NIPAL3 NOP56 NOTCH2 NPC1 NPR3 NRCAM NRG1 NRN1 NRXN2 NTRK2 NXPH4 OLFM1 P2RX4 P2RY6 PA2G4 PANX2 PCDH1 PHB2 PIGR PLA2R1 PLAT PLAUR PLBD1 PLD3 PLOD3 PLP2 PLTP PLXDC2 POGLUT3 PPT1 PROCR PROM2 PRSS21 PRSS8 PSCA PSEN1 PTAFR PTGS2 PTK7 PTPRD PTPRH QSOX1 RAET1G RAET1L RECK RHBDF2 RHBDL2 RHCG RPL18 RPL19 RPL21 RPL3 RPL32 RPL35 RPL35A RPLP2 RPS23 RSL1D1 SCN9A SCNN1B SDC1 SDC2 SEC22B SECTM1 SEMA3A SERINC2 SERPINA1 SERPINB2 SERPINE2 SERPINF1 SERPINH1 SEZ6L2 SLAMF7 SLC11A2 SLC12A6 SLC12A8 SLC15A1 SLC15A2 SLC16A1 SLC1A4 SLC28A3 SLC29A1 SLC2A6 SLC2A8 SLC34A2 SLC37A2 SLC39A10 SLC39A2 SLC39A4 SLC3A2 SLC44A1 SLC44A2 SLC44A3 SLC44A4 SLC51A SLC52A3 SLC61A1 SLC6A14 SLC7A5 SLCO3A1 SNRPD2 SORL1 SORT1 SPNS2 ST14 ST3GAL4 STEAP4 STS SULF1 SULF2 TACSTD2 TENM2 TFRC TGFA THSD7A THY1 TM4SF1 TMEM116 TMEM154 TMEM161A TMEM184A TMEM37 TMPRSS11B TMPRSS11D TMPRSS11E TNFRSF14 TNFRSF18 TOR1AIP2 TPCN1 TRAP1 TSPAN1 TSPAN18 TSPAN6 TSPAN7 TUBB UGT8 UNC93B1 VAMP5 VASN VSIG2 VTCN1 WNT5A YBX1 ZDHHC5
